Gene lists read by software from the paper's tables and supplementary files (Rummagene). Names were converted to human gene symbols, whatever the organism studied; row order is not kept.

Genes (5): BDNF, EED, EZH2, NOS3, SUZ12
Column: mt2014163x1.pdf-0-Human_gene_name
Caption: Click here for additional data file

Paper: PMC4426795
